Paper: PMC9487114
Gene lists read by software from the paper's tables and supplementary files (Rummagene). Names were converted to human gene symbols, whatever the organism studied; row order is not kept.

Column: 12944_2022_Article_1699.nxml--Gene
Caption: quantitative PCR (RT-qPCR) procedures reported previously [9]. The used primers were listed in Table **1**  Mouse primers in RT-qPCR analysisGAPDHReverseAPOHCYP1A1CYP1B1CYP2A5CYP2B10CYP2E1CYP11A1CYP26A1
Genes (7): CYP1A1 GAPDH CYP2E1 APOH CYP26A1 CYP11A1 CYP1B1
